Paper: PMC7391196
Gene lists read by software from the paper's tables and supplementary files (Rummagene). Names were converted to human gene symbols, whatever the organism studied; row order is not kept.

Column: jcav11p5309.nxml--Genes
Caption: USA. The samples were subjected to reverse transcription using a cDNA Synthesis Kit (Thermo, K**1**)  The sequences of the primerSOX2Bmi-1CD44NanogABCG2CD133GAPDH
Genes (5): ABCG2, CD44, GAPDH, PROM1, SOX2
